Paper: PMC4933916
Source: Rummagene, which extracts columns of genes from supplementary tables. Genes are given as human symbols even where the study used another organism, and not in the table's order.

Column: srep29078.nxml--Protein_abbreviation
Caption: significantly (q < 0.05) in the global test of abundance in the three groups (**Table 2**)  Proteins that differed significantly in abundance between NC, aMC and sMC groupsC6C5C3C4BPAATRNACTAHSGITIH2HRGHCIIApoC1ApoA1ApoA4ApoMAMBPLUMCPTBG
Genes (13): AHSG AMBP ATRN C3 C4BPA C5 C6 CP HRG ITIH2 LUM SERPINA7 SERPIND1
